Gene lists read by software from the paper's tables and supplementary files (Rummagene). Names were converted to human gene symbols, whatever the organism studied; row order is not kept.

Genes (23): DOT1L, EHMT2, HDAC7, HDAC1, HNMT, KDM4E, HDAC9, HDAC6, KDM4C, EZH2, HDAC8, KDM5A, CARM1, PRKCB, MCC, DNMT1, KDM1A, HDAC3, SIRT1, CREBBP, HDAC2, TMPRSS11D, HDAC4
Column: ijms-23-13347.nxml--Object
Caption: of the three-graph neural network-based classifiers in the 24 single-target predictions are detailed in **Table 1**  Single-target performance comparison of three GNNs. The supervised learning algorithm was XGBoost. Three performance metrics: MCC, F1, and BA were adopted for these 24 single-target binary classifiersMCCHDACSIRT1HDAC9HDAC8HDAC7HDAC6HDAC4HDAC3HDAC2HDAC1HMTPRKCBEHMT2DOT1LEZH2CARM1HDMKDM5AKDM4EKDM4CKDM1AHATCREBBPDNMT

Paper: PMC9657944
